Paper: PMC6240145 (part 3 of 16)
Gene lists read by software from the paper's tables and supplementary files (Rummagene). Names were converted to human gene symbols, whatever the organism studied; row order is not kept.

Column: EC-18-0329-s003.xlsx-PWS_miRNA_validated_targets-Unnamed_77
Caption: Supporting Data 2
Genes (722): CCDC125, GLI2, PPARA, HAP1, CLEC14A, PLIN5, AFF3, KCNB1, TNRC6A, AP3S2, BCKDHB, CAVIN4, LAX1, IKZF4, UBXN2A, ST6GALNAC5, TMEM106A, CPT2, TRIM74, ATP10A, PSD4, NBPF1, MAN2A2, SYT6, LRPAP1, LUC7L2, ZNF500, VKORC1L1, MED11, RPL28, SZT2, ALPP, ACVRL1, CUX2, HYPK, TYRO3, EFNB3, CDH4, C5AR1, CALN1, RRP8, SPOP, PRDM2, SLC17A5, ZNF713, CACNG8, TSG101, SLIT2, MED18, TMT1A, KMT2C, ZFR2, ZNF526, RIPOR2, GPR155, ASAP1, PTCD3, TMEM192, MRPL52, RBL1, UNC13A, RDX, AP4M1, WHRN, B3GAT1, ERBB4, ZIM3, SUMO1, SRP68, ARFGEF3, SCYL3, GRIN2B, KLC4, TMEM107, HAPLN1, HDAC9, RAD1, LIAS, MAVS, CFLAR, ZNF426, ZKSCAN1, NFATC2IP, KLHL14, MEGF11, LMF1, PSMG2, SIRPB2, TAB2, MNMIP1, DSC1, POLR1E, WDR33, NPHS1, TAOK3, NCAPD3, IVD, KRABD5, RSL1D1, CINP, KCNMA1, DBF4B, CCAR1, DESI2, ASAP3, GPX8, ZNF285, TMEM213, GJC1, CBX6, FAXC, R3HDML, BCLAF3, CPAMD8, CES2, NUDCD3, RNASEL, KIF11, SPN, CNOT3, NUDT3, NR4A3, ZNF142, DBT, REL, LRRC8E, VPS53, AGAP1, KIF6, MYO18A, TMC5, BEST2, PRDM1, ACTR3C, TIMM50, SAMHD1, ADGRG4, BAHD1, SMIM7, GOSR1, SFT2D2, C15orf40, URM1, USP53, ERICH1, PRELID2, TREML4, STARD9, ARSG, VLDLR, TMEM203, ATF6, CTSS, CALCOCO1, TTL, C1QTNF2, DNAH14, GABPB2, ONECUT2, RAD54L2, SHROOM4, GMEB1, PTCD1, GPATCH8, DENND2A, POLR3E, TMPRSS13, ZNF429, NDUFV3, FSD2, SLAMF6, FNDC9, MYOM3, VAPB, ZNF726, NR3C1, CCDC198, OPA3, DCUN1D1, ZNF570, ZNF724, ZNF329, ZNF544, BUB3, RIC1, PEX11A, TTBK1, CD68, PPP1R16B, POLR2L, HPCAL1, WDTC1, MARVELD3, TSPAN14, CAPN10, ABCB9, GGA3, PAG1, LRRC57, AADAT, ABHD15, RAB3B, MYO1C, RBM3, NUTM2D, RNPEPL1, MRPS11, GTF2A2, TRIM65, PPP1R10, QTMAN, STK36, ANAPC5, TMEM223, RHO, CYP1A2, KLB, CORO2A, COMMD9, HRH1, SEC24D, TRAF5, ARRDC5, ZNF682, FRMD5, ELF5, TEKT4, TRAF3IP2, SLC35E3, TNFRSF13B, POTEC, DLGAP3, LIMD1, SUGCT, GTF2IRD2, CCDC142, ME2, ACAD9, DDX54, PLEKHG4B, SLC6A4, HNF1A, ZNF669, HDAC3, LYRM2, MAP3K13, CASP10, NVL, CLSPN, MRPL57, ABHD18, CLSTN2, NOX1, TASL, IZUMO2, HAUS5, ABI2, DZIP3, L1CAM, PFDN6, RPS19, RAB5B, IL17REL, LONP2, RUNX3, ZNF626, GGT7, PDP2, CD96, FOXRED2, ACOT9, CTNND2, KCNJ3, MAP1A, LRG1, GINM1, LPP, ARHGEF39, LYRM9, SLAMF1, CWF19L1, CACNA2D1, LARS1, FARSA, TAF1A, DBF4, LIN54, POU4F1, CEP57L1, LRRC2, EME2, PIH1D2, LIMA1, EMC3, TCTN3, SLITRK5, DNAH11, CNTFR, TMEM67, NFIC, BMAL2, USE1, KIAA1958, CD300E, FUT2, CYP20A1, ACOT4, IL10, PDCD7, HIF1AN, FAM153A, MINDY2, KBTBD2, MED1, WDR62, QNG1, ACAN, MYADM, MTCL2, BAG1, HYKK, AKAP8, NECTIN1, OSMR, MEAF6, FANCC, CDK19, LRRC8B, CHCHD5, NFATC2, ZNF346, FFAR2, KIAA0930, ICOSLG, POLR1A, TRPC3, KRT78, CFAP36, OCIAD2, RAX2, ZBTB25, IRGQ, RAB42, MCAM, ACP3, ZNF786, HOXA10, KATNBL1, CDKL3, CCDC24, SPOCK1, HSPA4L, UGGT1, XNDC1N, GAN, TSR1, ZNF37A, SMIM22, DLG5, ZNF525, HOOK3, MIOX, RPL37, SMYD4, XIRP1, POU2F1, RPL23, CAPRIN2, RAP2A, BLTP3A, METTL21A, DMC1, CTSA, KIAA1328, B3GNT7, CHID1, LUC7L, TRIOBP, NLRP10, ZNF486, SLAMF7, EHMT1, EIF2AK2, MYO18B, ATXN3, XTBD1, AFAP1L1, WDR19, TMEM108, CDK4, ZNF880, SLC8A1, HIGD2B, MARK2, SUSD5, PAX5, PSMG1, LCLAT1, PIGO, DNASE2, PAX3, SNRPD3, CLTA, CACNB2, UBE2Z, ISY1, GFRA4, ELF3, MGST2, LSM8, DFFA, METTL2B, GRIPAP1, CHST5, RNF168, PRPF38A, SYNJ1, JHY, IRF1, ANKH, NAA50, TIMMDC1, DOCK2, CCDC28B, SP1, BMP7, ABHD11, NPFFR1, DGKE, PEX26, RABL2B, LRRTM4, GSTA4, ATF3, ATP2B2, ANKRD54, OGT, LSM3, WASHC2A, TIMM17B, RPAP2, TRIM73, PIGP, CEP112, TTPAL, EHD3, ITIH5, DENND2B, COA1, DUSP18, LASP1, AGO1, CNKSR3, CNOT2, SLC31A1, SWAP70, AGO3, IL23R, NUP43, HELLS, CALD1, ALKBH4, MICOS13, KCNE3, CAB39L, CDC42BPG, PARVB, CACNB1, ZNF320, UBE3D, MESD, CPPED1, SEC14L4, POLR3A, INPP5B, EPOR, STK4, NPAS4, GRM6, IL36RN, RASGEF1B, FBXO41, ZRANB3, RHOBTB1, METTL8, VMA12, SLC25A23, SLC38A7, SLC4A1, CHD7, ARSK, PTRH1, NMNAT1, ATM, SLC33A1, WIPF2, CSNK1G1, IFNAR2, PILRA, ZG16, PRDM5, ARHGEF40, SYT11, SOAT1, FKBP14, GALNT16, SH3RF1, ZNF333, SLC37A3, GNB4, UBXN7, MRGPRX2, FRRS1L, STX7, FETUB, SLC25A16, C2orf76, GRK4, TRUB2, NRCAM, DMAC2L, TXNL1, ASB8, ZNF813, UTP14C, THEM4, DRAXIN, SPHKAP, PHF12, BNIP1, TIMM29, INTS8, DZANK1, SYNGAP1, IFT22, ZNF71, CDK20, SUGP2, BRCA1, DYRK2, ZBTB4, SGK3, FAM193B, ORAI2, DACT3, PRRT1, SNAPC1, NHSL3, DPP8, UGT3A1, CYP4A11, PGK1, GPNMB, GLCE, ARK2C, PDE4C, IFNLR1, NUGGC, RUFY4, ZBTB8A, DDAH1, B3GNT9, NR2C2, MAPDA, IL17RA, CD6, PLXDC1, BMP1, ERBB2, STAT6, TOR2A, KRABD2, RTL10, MEN1, RPAIN, VHL, CAND2, CRCP, TMEM154, ACOT11, GNL3L, CDV3, CKAP2L, SLC25A36, GIPC3, CPM, ADAMTS4, NLGN1, EIF4G1, PDE11A, HIP1, CORO1C, GOLGB1, GORASP2, CHEK2, MPLKIP, DZIP1, HEY1, ASIC1, PRELP, COL21A1, PANK2, NUP155, DGKH, GPATCH11, COA8, SNX27, ZNF738, LYPD5, VAMP2, CWH43, LIN7A, ILF3, PYHIN1, ST3GAL2, ATG5, RPP14, ITSN1, PLCXD1, ETF1, LAT2, AKIRIN2, BBS2, SRL, IPO9, SEPTIN3, TMEM161A, PRR11, HEYL, HAUS2, PTCH1, INTS9, ALDH7A1, CEMIP2, ANO7, EXD2, AP5B1, SUSD6, CPEB1, MPP4, PTPN9, ECE1, SIAH3, CLMN, TMEM236, ZNF14, XRCC3, PDPR, SYNGR1, NMNAT2, SERF2, EFCAB5, SMARCD3, NTRK3, SLC16A2, MTRFR, ANO5, SEMA6D, SPTLC1, SLC25A33, CLN8, C19orf18, KCNAB3, NTRK2, SRARP, WDR97, C3orf62, GLP2R, PTPN23, TRAM2, ADAM30, RCVRN, YIPF4, ANGPT2, FAM9C, YES1, ANAPC16, CBX5, SLC22A2, GAMT, MAPK1, PIGX, PTAFR, PLEKHA5, NCR3LG1, ZNF621, TAF8, TMEM37, DMWD, ZNF704, PPP3R1, KATNIP, CFAP68, NUDC, SLC2A3, CASP6, RBBP4, PHC1, ULBP1, WDR17, DCAF16, GPR156, DAPP1, CASC3, PAK4, KLHL7, RAB2B, RSPH3, KCNN3, CCL28, KLHL2, ZNF347, USHBP1, DCAF8, LOC400499, PKLR, RABEPK, SCN5A, CLEC12B, TMEM127, ADGRA2, CHMP4C

Column: EC-18-0329-s003.xlsx-PWS_miRNA_validated_targets-Unnamed_81
Caption: Supporting Data 2
Genes (409): DDX3X, SPOUT1, PPP4R3A, RCC1, AGK, GRAMD1A, PFKL, KIAA1671, TUBB3, COLGALT2, NEMP1, ADCY1, BCL7A, PTCH1, CASC3, SIGLEC9, WDR19, CST9L, RTL3, RRAGA, RETREG1, DOCK5, ZNF385D, RGS7BP, RIC8B, PURG, NCAPD2, EP400, CD38, TBC1D22B, IQCB1, ARHGAP45, ZNF593, ZIC4, CLDN8, TTC7B, NOVA2, ASCC3, TOMM34, UPF1, SOX6, SLC38A1, ABI2, AQP10, ABCC2, HFE, CRYAB, ACADVL, NAMPT, TSPAN14, TXNL1, WDFY4, BTNL2, UBXN10, CFAP57, COPS3, NADSYN1, F3, DNAI4, FUT9, RHOG, SIGLECL1, TTC23, TDRD3, TBC1D31, MYO10, RDH10, TEX13A, ACP1, RXFP2, INO80, PCNP, CACNA1C, CHEK2, CR2, SIK3, DELE1, TSG101, GLCCI1, ADORA1, TLR1, TTC7A, TMEM33, RASA1, SLC7A9, SEZ6L, TJP1, DEPP1, APOBEC4, DUS4L, KMT5B, RBBP6, PALLD, POTEE, PSMF1, NOX5, AGPAT4, SFRP1, ARMS2, SLC5A12, LMLN, FGF9, VPS13B, PIEZO2, GRID1, CLCN6, HS1BP3, TRPM1, STAT6, ZNF25, ARFGEF3, INPP4B, ACAD9, ZKSCAN1, PKD2L1, PDIK1L, ZNF432, DTNA, ACTG2, XK, FCER1A, ERICH3, ATP8A2, WFDC10B, MTX2, ZNF449, NF1, CNTNAP2, OLFM1, LYPLA1, TBR1, FHL2, REL, JAKMIP2, SH3D19, NABP1, PNMA2, FCHSD1, TNRC6A, GYPA, GPR139, PIGS, ZNF577, APLP2, RTTN, YWHAH, ZNF286A, EGFR, SELENBP1, PTGFR, VTA1, P4HA3, ENPP6, KDM7A, ARK2C, SERAC1, IKZF3, FAM13C, ITGB8, NECAP1, ZNF226, ARNT, PAX1, YY1AP1, FOXN3, PRTG, USP7, C1orf198, CD200R1, SAMD5, PROM2, DNMT3A, UHRF2, ELF1, CCDC68, TLK1, NGDN, WDPCP, SLCO4C1, PNPLA3, SRSF7, RNF43, ESPL1, ZNF30, CCM2, BNC2, DNAI7, GATAD2B, PBX1, DPP4, ZNF655, VGLL3, PDE1B, PSMB7, SGCD, CEP78, KCTD14, UBL3, DDI1, PTPN14, BAIAP2, LAD1, PALS1, SNCA, ZNF654, DST, RAPGEF6, ZDHHC15, VSIG1, MYLK, ZFYVE26, SH3PXD2B, ZNF625, SLC7A2, ANK2, SCAP, FAM107B, RUNX1T1, COL5A2, PPHLN1, CCND2, PAK6, PIK3C2G, PARP16, GRM5, ANK3, SGCE, PDLIM1, CLCN5, CD80, GPHRA, CGN, GUCY1B1, ILDR1, CAMTA1, VPS33B, CHRM3, BRD10, GOLGB1, ZBTB37, KRT222, POC1B, ASAP3, CIMIP6, DAZAP1, HDX, SOS1, CASTOR1, HECW1, RPTN, ASXL3, SLC22A15, PPP6C, C1orf226, LINGO3, NCKAP5, CADM2, TTC8, PPARGC1A, ZNF184, FABP1, PRDM5, HMGN4, ZNF398, HELQ, PPFIA1, SMARCAD1, NEGR1, CUL2, ADAMTS3, CD1B, LRRC8B, SOD2, MAPKBP1, KDM2B, THAP10, UBE2W, MARCHF6, SYMPK, TMEM39B, NPEPPS, LRP1B, ZNF773, IDE, SLC44A3, PSME2, ZNHIT6, USP46, RBM25, MYO18A, PPM1L, NBPF3, SLAIN1, ADAP2, ZNF850, MEGF11, CDIN1, KMT2C, HEY2, KCNJ6, ARL5B, AGTRAP, PPP4R4, KRT72, PANK4, SEMA3A, ACVR1, ERO1B, AKAP8L, RGS22, MIXL1, MYLK4, MEGF10, HLF, ZNF706, ZNF569, ZCCHC12, CD58, NDUFV1, POMGNT1, CFAP44, GABRE, RSBN1, IFT122, C3AR1, ZNF124, MUC19, SLC35E2B, CBFA2T2, HDIP1, ARHGAP28, NPSR1, SLC9A6, MS4A14, ITGA1, MMP16, HECW2, DHX40, TLE4, GLIS3, TUBE1, TESMIN, GRM7, PPP1R12B, DLG2, GLUD2, PTPN4, MS4A3, SLC75A1, API5, C6orf62, TMPPE, CPEB2, MIPOL1, THADA, RALBP1, TERT, NT5M, GALC, MRPL45, UBE2D3, SLC35F6, BNIP3L, SAMD12, COG5, POSTN, AK9, SCNN1A, UPF3B, ZNF615, BDNF, MTARC2, RBM45, GTF2H1, KCNB1, DHX57, AHCYL2, SLC39A3, BORCS7, ZBTB14, RPAP2, SLC13A2, ZBTB8A, PER2, RDH8, LRRC41, SLC25A39, ARHGEF6, SNX27, TMOD2, ZNF268, CST9, PPFIA3, PSMD4, CD244, PTN, DHDDS, SAP30L, LRRK1, CAMTA2, RIC3, LMBR1L, BUB1B, TCAF1, SBNO1, RMI2, RAB30, TRAK1, FAM162B

Column: EC-18-0329-s003.xlsx-PWS_miRNA_validated_targets-Unnamed_82
Caption: Supporting Data 2
Genes (405): SOX6, TUBE1, FCHSD1, RTTN, TXNL1, GLIS3, MYLK4, TSG101, INO80, C6orf62, NPSR1, PKD2L1, CACNA1C, DELE1, ERICH3, HMGN4, SCAP, ZIC4, SGCE, GALC, XK, PER2, KMT5B, CD1B, FHL2, TTC23, SEZ6L, RNF43, OLFM1, HELQ, GATAD2B, BCL7A, LRP1B, ZNF449, SCNN1A, AQP10, THADA, ITGA1, TSPAN14, APLP2, ANK3, NF1, SLC39A3, CIMIP6, CFAP57, POSTN, PSME2, PNPLA3, RBM45, SELENBP1, RDH8, MEGF11, RPTN, UBXN10, THAP10, ZNF706, SLC35E2B, GPR139, PIEZO2, SLC44A3, COPS3, COG5, NT5M, CPEB2, PBX1, COLGALT2, ZNF655, ZNF569, SPOUT1, RPAP2, HFE, GOLGB1, TBR1, F3, ADAP2, IDE, RBBP6, LMLN, IKZF3, PPM1L, KMT2C, DHDDS, ACADVL, NECAP1, C3AR1, HS1BP3, KCTD14, LRRC8B, SLC75A1, CNTNAP2, CADM2, CD244, ADORA1, GUCY1B1, BORCS7, ZFYVE26, POMGNT1, ZNF184, LMBR1L, CD58, GRAMD1A, ZNF625, ZKSCAN1, RETREG1, DDI1, RBM25, C1orf198, MYLK, NABP1, TMOD2, SLCO4C1, VTA1, PURG, STAT6, PRTG, KCNB1, PRDM5, CASTOR1, MARCHF6, TLK1, CD80, AHCYL2, DAZAP1, ZNF398, MIPOL1, UBE2W, DLG2, APOBEC4, DEPP1, AGPAT4, PTPN4, RTL3, CCM2, UPF3B, TUBB3, BRD10, DOCK5, TMPPE, CLCN6, ZCCHC12, CST9L, VGLL3, GLCCI1, SMARCAD1, BNC2, NAMPT, UBL3, ZNF30, NCAPD2, LRRC41, NEMP1, MYO10, TERT, TRPM1, TTC8, PIK3C2G, UBE2D3, BAIAP2, ANK2, RHOG, NBPF3, ZNF226, ARHGAP28, MEGF10, MAPKBP1, GRID1, CR2, BUB1B, YY1AP1, RXFP2, ZNF124, ZBTB37, GRM5, CAMTA2, ZBTB8A, FABP1, CD38, HLF, RDH10, EGFR, VPS13B, SNX27, ZNF25, PSMF1, API5, SLC9A6, SNCA, DST, FAM107B, TMEM39B, PPP6C, SIGLECL1, ACAD9, NADSYN1, EP400, SLAIN1, C1orf226, CCDC68, ARL5B, CASC3, KIAA1671, WDR19, ZNF593, KCNJ6, RRAGA, REL, SFRP1, ELF1, PANK4, AGTRAP, WFDC10B, ABI2, RASA1, ASXL3, TLR1, VSIG1, PDIK1L, PALS1, USP46, GYPA, SBNO1, PIGS, DNMT3A, RAB30, RUNX1T1, ARNT, RGS7BP, CBLIF, GPHRA, CHRM3, DTNA, MMP16, CEP78, TJP1, ZNF385D, KDM2B, ACVR1, PPFIA3, ATP8A2, FOXN3, CD200R1, SRSF7, HDIP1, ZNF577, ENPP6, SAP30L, TBC1D22B, TESMIN, PCNP, PLSCR3, FUT9, TLE4, SLC35F6, HEY2, FAM13C, PTPN14, DPP4, TOMM34, CLDN8, TNRC6A, DHX57, ASCC3, ZBTB14, ZNHIT6, SEMA3A, GLUD2, TBC1D31, SGCD, INPP4B, CFAP44, ZNF615, TDRD3, PPP1R12B, CRYAB, DNAI4, ZNF268, LRRK1, KRT72, SYMPK, CAMTA1, LINGO3, CLCN5, PTCH1, PROM2, NCKAP5, ADAMTS3, PPARGC1A, ERO1B, HDX, PSMB7, JAKMIP2, TMEM33, AK9, PARP16, PNMA2, VPS33B, ARHGEF6, CST9, ADCY1, SIGLEC9, PPHLN1, ESPL1, NEGR1, ITGB8, POTEE, RSBN1, TTC7B, ABCC2, RALBP1, ZNF432, P4HA3, COL5A2, SOS1, ARHGAP45, SERAC1, PDLIM1, GABRE, ASAP3, ILDR1, ZNF654, IQCB1, TRAK1, SLC22A15, SLC25A39, ZNF850, DHX40, NDUFV1, CCND2, DDX3X, PAX1, SLC38A1, RAPGEF6, SAMD5, RGS22, USP7, MIXL1, SLC7A2, TCAF1, SH3PXD2B, CHEK2, UPF1, SIK3, PFKL, SAMD12, PPFIA1, MS4A3, CDIN1, UHRF2, FGF9, FAM162B, MUC19, CBFA2T2, AKAP8L, SLC7A9, DNAI7, HECW2, GRM7, RCC1, YWHAH, ZNF773, ARFGEF3, ARMS2, PALLD, MTARC2, MS4A14, ZNF286A, RIC3, PTGFR, ACP1, WDFY4, ZDHHC15, IFT122, DUS4L, PDE1B, ACTG2, HECW1, NPEPPS, BDNF, SLC13A2, KDM7A, BTNL2, LYPLA1, POC1B, ARK2C, PSMD4, PTN, RIC8B, BNIP3L, GTF2H1, AGK, SH3D19, MTX2, CUL2, SLC5A12, RMI2, FCER1A, NGDN, PPP4R4, NOVA2, CGN, MYO18A, LAD1, TTC7A, WDPCP, PPP4R3A

Column: EC-18-0329-s003.xlsx-PWS_miRNA_validated_targets-Unnamed_86
Caption: Supporting Data 2
Genes (551): TMEM132A, GTF2H2C, ATG5, PTPRB, ZNF844, PARP6, PACRGL, UQCC3, TMOD4, PTPN4, NUDT19, ORC1, TCP11L2, GMFG, SLCO5A1, ZC3H12B, LNPK, RNFT2, ENTPD1, ATP5MJ, CYP1A2, SYT13, FCGBP, ATP6V1C1, CCNT2, SOD2, AKAP1, NUB1, HNRNPUL1, ERGIC2, ANKRD40, FRK, KCNG3, WDR3, SERPINB1, ZNF716, MAGEA6, PLCG2, AP4M1, ABCG8, CCNYL1, OSBPL2, CIITA, RELN, ETFBKMT, APOL2, TMEM154, PPFIBP1, ARL6IP5, DTX3L, ADRA1A, ZNF677, CYB561D1, PLD5, SLC6A14, LMNA, ZNF440, LRCH3, SLC25A36, TJAP1, GLB1L3, TADA3, KDM5B, RBM48, PSMA4, STX5, MARCHF6, CYP2U1, SERPINB9, DRAXIN, AIFM1, SERPINB8, FAM168A, TBC1D24, UNK, USP9X, AGFG1, COL12A1, SERAC1, GATD1, OPA3, PAWR, TNFRSF13B, PRDX6, ULK4, KHDC4, COA1, CDK17, KCNH8, TDRD12, MUC4, NUP62CL, PEX26, ZFAND4, RBM28, NXPE3, ASXL3, VANGL1, ELK4, PRR3, DDI2, UBA3, PHIP, PLBD1, DCAF11, ZNF555, PPM1G, CARD8, ITPRID2, MIER3, TTLL5, RSF1, GGCX, SLC4A11, LRRC10, RNF115, CASR, ZNF69, TTL, RABL2B, ZNF713, CAMTA2, RAB2B, RGPD1, ZFYVE26, MIMS1, ADGRA3, BDNF, PPP1R17, PIEZO2, CA6, ENPP1, COX7B, TFDP2, AGO3, TSHZ3, ZBTB37, AFG2A, FBXW7, RBM14-RBM4, USP35, ZNF610, SFXN2, GLRX3, PRKX, EXPH5, IRGQ, EHMT1, DNAI4, LIN7A, SLC35B1, UHMK1, CWH43, PNMA2, MAK, DNAH3, ARHGEF40, CEACAM8, MARVELD2, ZCWPW2, HNRNPA2B1, KIAA1671, SGTB, AIRE, ZSWIM8, MGA, CCNF, LPGAT1, ZBTB8B, CD3G, CARNMT1, PAG1, CPD, HAPSTR1, MAGEA2, TIMM44, TMEM135, ARMC9, ANKH, ETV5, HOOK3, CCDC163, NUDT15, ZNF28, ANAPC15, MDM4, GSDMA, CCL28, ZSCAN29, PPIP5K2, REEP5, HAUS3, CCDC8, TAPBP, MRPL49, ERVMER34-1, SORBS1, NUGGC, GREB1L, XPNPEP3, TRIM45, TNRC6A, ARID4B, COL20A1, TMEM170A, SPHKAP, NFIA, STK16, IFI44, CD300LG, RNF7, XRCC2, AASDH, ADGRL3, SGF29, ABI2, CNR2, GAS7, DNAAF19, ZYG11B, GATB, SLC6A5, HS2ST1, TRIM37, PDGFC, ZNF595, NUDT3, GRM8, SMAD9, LMO7, PKNOX2, ZNF90, RICTOR, SMIM19, KLHL25, SERF1A, HNRNPU, MAGEA2B, FBXW2, ARR3, ACACB, AGPS, NISCH, ALX4, PWWP2A, MRPL48, PARD6B, WDR91, ABCA10, LDHAL6A, HSD3B7, SLC26A8, FKTN, MAGEA3, RBFOX1, ELOC, C9orf85, CLSTN2, FZD3, RAET1E, SGPL1, ZNF773, FHDC1, UBAP2L, MKRN3, NSD1, PLEKHG2, INTS9, NPLOC4, MUC20, CBL, CEP20, DSTYK, FRG2B, SLX4, TEX9, ZFP3, CAMSAP1, NLK, C2orf72, SPRYD4, NFAT5, TAF5L, SLC1A2, ACSL6, G3BP2, GP6, RRP8, TNFAIP8, SSR1, PABIR1, ACAA1, CFAP221, CLEC4M, SLC34A1, RTN4IP1, MRPS27, MRPL18, ZNF880, CEP152, GGNBP2, NAV1, BMI1, EMC4, WNT16, CA5B, SRCAP, PTK7, NDUFV3, HSPA12A, HINFP, C14orf119, PLIN5, FCRL1, GAB2, FBXO16, ERCC1, LNX2, CPT1C, DFFA, SEC22C, MED1, RPL37A, GPATCH2L, PAPOLG, CSGALNACT1, VPS33A, SPMIP5, WSB2, TRAPPC2, FRG2, PPP1R3F, KIT, VPS13B, IFI6, NDUFS3, COP1, STX7, LSM5, RHOF, GNB1L, NEDD4, GAL3ST4, CCDC38, HAUS5, AMOTL1, ZNF284, SLC30A6, DNAJC3, EOGT, ZNF630, COL22A1, YAF2, CCDC174, CNGB3, APBB2, MED24, SLITRK4, SPN, CD163L1, HECW2, MAML3, MAPK1, NOL6, ZFX, SINHCAF, TMEM220, TSPAN14, AGAP2, ACOT11, POU2F3, LY6G5B, FAS, NEK9, INO80D, SENP5, CPS1, HERC3, NDUFS1, LRRN1, TMEM106A, PRMT5, CYB5R5, DYNC2I1, DOCK8, DOCK7, CEP76, LHX4, ACVR2B, RPL32, VANGL2, TSG101, DCTN3, MMACHC, URI1, ERCC8, ZNF365, INO80C, WDR45, ILRUN, NHLRC2, RMI1, CHD3, USP6NL, CFLAR, TANC2, HS3ST2, DHX38, SLC31A1, OGFRL1, MAP3K10, HERC4, WNT2B, SYNCRIP, CNTNAP3, ARHGAP12, ALG1, GPI, TIPIN, MTHFD2, CARD16, HDAC2, FTO, NOS1, LPIN3, PLEKHG4B, CYB5D1, POLE3, ZNF276, TCAIM, MON2, CYP2R1, RXYLT1, LRIG2, SDC2, THADA, MYOCD, MRPL42, VSX1, VPS53, SUSD6, SOX10, SH3TC2, MINK1, TNFRSF9, ZNF19, ORAI2, AP2B1, TGFBR2, HSPA14, KIF3C, ZIK1, VIRMA, BCAT1, NEU3, SERF1B, BMPR1A, IER5L, ANKMY1, PLEKHA5, TNPO1, CBX3, MTO1, MAGEA1, BSCL2, MRNIP, DST, TMEM120B, APAF1, UPF2, CCR4, POLR3H, LCP1, PPIL6, SRXN1, WASL, ABCB11, MRPS16, MARCHF4, GPRC5A, RPS19, DNLZ, ALDH9A1, RIMS3, ADAMTS18, METTL23, NSUN2, METTL8, NPAS2, ESYT1, LETM1, FTSJ1, CBX5, SACK1F, RFX6, FAM221A, RNASE9, KLLN, GOSR1, USHBP1, RNF24, CDK6, FCAR, MED28, SNTN, CXCL16, PAEP, TCN1, EMSY, RBMX, RPS15A, BCL2L11, FBXL4, TRPV1, MORN4, PPP4R1, SATB2, SLC30A7, FUT2, RMDN1, TPO, EXOC8, FOXL2NB, SCRN1, HCAR1, ZNF101, CCNC, MAN2B2, ZKSCAN3, TIRAP, RBM5, ADAM23, FRG2C, TCF21, FKBP5, IKBKB, HIF1AN, ZNF84, LYRM4, CWF19L1, IMPACT, ERG28, CSNK1G1, ARID2, CLEC7A, ZNG1B, MPHOSPH9, GMIP, SCN7A, FREM2, THBS1

Column: EC-18-0329-s003.xlsx-PWS_miRNA_validated_targets-Unnamed_87
Caption: Supporting Data 2
Genes (546): TGFBR2, GAB2, MED24, USHBP1, RHOF, COL22A1, GLRX3, ARL6IP5, ZNF716, FZD3, ADAMTS18, APOL2, CPS1, TSHZ3, COP1, ZNG1B, ENPP1, CWH43, ABCG8, UBA3, GP6, PNMA2, MAP3K10, VANGL2, TRPV1, SLCO5A1, SERPINB9, PAPOLG, C9orf85, GMFG, ZNF844, AP2B1, RPL37A, ERGIC2, PTPN4, CD300LG, DTX3L, USP6NL, CPT1C, ARR3, PIEZO2, BCL2L11, EHMT1, VANGL1, ARHGEF40, SGTB, LRRC10, WNT16, OSBPL2, NAV1, CHD3, COL12A1, CARD8, TMEM220, DST, RXYLT1, INO80D, ZFX, PWWP2A, TMEM154, ZFAND4, AASDH, GNB1L, DNAJC3, ADGRA3, VPS13B, RBMX, CNR2, OPA3, MAK, GPI, ANKMY1, CAMSAP1, SLC1A2, ZFYVE26, PPP4R1, FRG2C, RNF24, KDM5B, ZIK1, RMDN1, HNRNPA2B1, PTPRB, TMEM106A, SERPINB1, SLC30A6, TRAPPC2, CCDC38, GOSR1, SLX4, LRRN1, ARMC9, TRIM37, OGFRL1, SEC22C, SLC30A7, RABL2B, IMPACT, RPS19, CFLAR, TSPAN14, C2orf72, LDHAL6A, FTSJ1, TNFRSF9, UHMK1, FCRL1, ARID2, RPS15A, ANKH, RNF7, NISCH, PSMA4, AGAP2, NFIA, CA5B, NUB1, SUSD6, AP4M1, MAML3, ZNF773, AGO3, BDNF, SLC31A1, IFI6, AGPS, ENTPD1, MDM4, ANKRD40, MAN2B2, RICTOR, PLBD1, TIMM44, NOS1, SLC34A1, THADA, COA1, MRPL18, SENP5, CCNC, URI1, DOCK8, MGA, CBL, AGFG1, SGF29, SRCAP, FBXL4, NDUFV3, SYT13, GREB1L, FAM221A, PAWR, PRMT5, FUT2, ZSCAN29, VPS33A, RELN, FKBP5, ERCC1, CNGB3, NSUN2, MIMS1, LSM5, PABIR1, UPF2, ZYG11B, DCTN3, SPN, TIPIN, ESYT1, EMC4, TMEM170A, COL20A1, PDGFC, IER5L, CWF19L1, TAPBP, CCL28, CYB5R5, FRK, SERAC1, SSR1, MRPS27, GSDMA, IFI44, ARHGAP12, AFG2A, PLIN5, SLC6A5, LPIN3, LCP1, MRPL48, HECW2, LPGAT1, KIT, GRM8, CNTNAP3, FBXW7, KHDC4, ACOT11, MAPK1, USP35, LMNA, DNAH3, TMEM120B, TMEM132A, MARVELD2, AIFM1, RSF1, FKTN, WDR91, ERG28, CFAP221, MTHFD2, MUC20, CD3G, CLSTN2, STK16, WSB2, RRP8, RIMS3, RMI1, ZNF365, HCAR1, TCAIM, MIER3, ZNF610, WDR3, CYP2R1, VPS53, MUC4, NDUFS3, ALDH9A1, RNFT2, RPL32, TSG101, PACRGL, SERPINB8, STX7, ZNF101, PLD5, CCNF, SFXN2, EXPH5, PPIL6, MAGEA6, ITPRID2, METTL23, DOCK7, ZC3H12B, SCN7A, LY6G5B, CPD, TNPO1, FBXO16, SINHCAF, PAEP, ZNF28, NDUFS1, TDRD12, NOL6, CCR4, TEX9, BCAT1, SGPL1, GLB1L3, HOOK3, MYOCD, LIN7A, SATB2, RBM14-RBM4, APBB2, NUGGC, ULK4, IRGQ, HNRNPU, SNTN, SLC35B1, ADGRL3, ORC1, PKNOX2, TAF5L, XPNPEP3, NPAS2, ZNF595, NFAT5, CDK6, ALX4, VSX1, ETFBKMT, SACK1F, C14orf119, CYP1A2, XRCC2, WNT2B, MRNIP, INO80C, HS2ST1, WDR45, MARCHF6, NEDD4, SMIM19, ZNF880, HSD3B7, TANC2, PHIP, KLHL25, NLK, FOXL2NB, CAMTA2, CD163L1, CEP152, NHLRC2, MPHOSPH9, ZNF276, ADRA1A, CEP76, ZNF69, ILRUN, SERF1A, MED1, ZFP3, ZCWPW2, ERCC8, FRG2B, TCP11L2, ORAI2, CEP20, PPM1G, ZNF84, ZNF555, CCNT2, AKAP1, UQCC3, COX7B, CYP2U1, RBM5, FCAR, GVQW3, CCNYL1, NEK9, ANAPC15, STX5, FAM168A, BMI1, NEU3, GTF2H2C, GATD1, SORBS1, HINFP, SDC2, TTL, CASR, TMOD4, ZNF440, HSPA12A, DNAI4, PLEKHA5, NUDT3, FTO, PPIP5K2, TCN1, RBM48, ETV5, BMPR1A, QARS1, HDAC2, HERC3, KIAA1671, HDGFL2, CYB561D1, PARD6B, ZNF713, PRR3, CEACAM8, POLR3H, ZNF630, CSNK1G1, ZNF19, TNFRSF13B, CSGALNACT1, TIRAP, CARNMT1, CBX5, KIF3C, UBAP2L, MRPS16, SOX10, IKBKB, TCF21, CCDC8, LRCH3, TRIM45, PPP1R17, TBC1D24, ZNF284, HAUS3, DSTYK, ZKSCAN3, NUP62CL, DCAF11, ZNF677, PRDX6, POLE3, REEP5, MORN4, AIRE, DRAXIN, ARID4B, SPMIP5, GAL3ST4, SYNCRIP, DFFA, ATP5MJ, LNPK, GMIP, NSD1, GPRC5A, NPLOC4, MAGEA1, ATG5, FREM2, MRPL49, ABCA10, SLITRK4, GPATCH2L, CYB5D1, VIRMA, THBS1, TNRC6A, ACSL6, PTK7, SERF1B, ERVMER34-1, APAF1, MARCHF4, YAF2, PPFIBP1, SLC4A11, MTO1, HIF1AN, METTL8, MED28, GAS7, CA6, PEX26, SCRN1, SPRYD4, AMOTL1, DYNC2I1, MAGEA3, POU2F3, EOGT, DNLZ, UNK, SLC25A36, BSCL2, SMAD9, NUDT15, PARP6, LHX4, RBM28, WASL, ELOC, TTLL5, PRKX, RAET1E, ACVR2B, TPO, ADAM23, MMACHC, TNFAIP8, LETM1, MON2, ABCB11, DHX38, SLC26A8, TMEM135, FAS, GATB, KLLN, FHDC1, CIITA, LNX2, RTN4IP1, ACACB, SPHKAP, RFX6, CDK17, RBFOX1, ELK4, PLEKHG2, MRPL42, NUDT19, PLCG2, SRXN1, HAPSTR1, ACAA1, PLEKHG4B, ZBTB8B, CCDC174, MAGEA2B, CXCL16, FBXW2, MINK1, USP9X, RGPD1, DNAAF19, DDI2, HERC4, ALG1, TJAP1, SH3TC2, KCNG3, GGCX, G3BP2, EMSY, PAG1, FRG2, INTS9, HNRNPUL1, CLEC7A, CLEC4M, PPP1R3F, RAB2B, HAUS5, CARD16, ATP6V1C1, EXOC8, MKRN3, HS3ST2, KCNH8, ASXL3, NXPE3, ZSWIM8, HSPA14, RNASE9, ZBTB37, TADA3, LMO7, ZNF90, LRIG2, LYRM4, CBX3, ABI2

Column: EC-18-0329-s003.xlsx-PWS_miRNA_validated_targets-Unnamed_91
Caption: Supporting Data 2
Genes (373): SENP6, LRRC28, NKAIN4, ABI2, MMP24, SEMA6A, COL8A2, PCDHGC5, POLR2F, PRKACA, IL20RB, NUDT15, CREB1, ATG16L1, GAS7, NEBL, CPLX2, SPINDOC, GNG13, KCNC3, PEDS1, CCDC33, NSUN3, MTSS2, PAK6, FOXP4, NOVA2, ITGA5, NBPF6, ABCF3, NCAN, PCDHGA6, ZBTB4, SPTAN1, SLFN13, WNK4, ARFGAP2, PPP1R12B, HNRNPL, PCDHGA8, ESRP2, PHLDA3, JAZF1, ZNF823, MAP3K9, ELMO2, SPIB, TTBK1, USF2, ZNF142, MTHFSD, MNMIP1, NOX5, TSPOAP1, ISL1, CCDC3, C5orf15, RNASET2, RNF115, CNTNAP1, SLC10A2, CDK18, GRIK5, ZNF226, GIMAP1, MEX3A, PCDHGB6, CACNA2D2, INPP5J, ARHGAP4, PCARE, KLK13, PRR22, NRXN2, CCDC97, MED1, HOXB4, APLN, DERL1, TATDN3, PHF3, TNFRSF8, TRIO, GLI2, CPSF7, CEBPG, PCDHGA11, SIRT2, RNF212, RNF167, GRIN2B, RASAL2, KCNMB1, DDA1, KCNK12, METTL9, MEF2D, EPOP, BCL6, IGF1, SYNDIG1L, IRF5, ONECUT3, CHRD, MRPS18B, HOXB5, CRTAP, SLAMF8, PAG1, PPM1E, CNN1, ZBTB33, ZNF593, DESI2, FAM135B, PPT2, BCL2L1, SH2B1, MINK1, SNRPB, ANKRD52, SEMA4G, PCDH1, PLPPR5, CRYBB1, EPS15L1, LZTS3, MBD2, TESPA1, OVOL2, S100A7A, PCDHGA7, MYO18A, ENY2, NR1H4, NFIX, GATAD2B, NDEL1, ZDHHC15, SERTAD2, PCDHGA3, GPR3, KLK10, PDE4D, EZH1, SPRR1B, ARL5B, CCDC88C, ZNF444, LURAP1, LAPTM4B, AGAP2, IGF2BP1, CENPT, CASKIN2, SORBS3, DCLK1, TSPAN11, ZSWIM4, SDHAF1, ACTB, DEF8, DVL3, MECP2, BHLHE41, AUP1, DDX31, SLC26A5, PKNOX2, TXK, SLC6A17, NFASC, BMAL1, SCUBE1, PCDHGB2, PCDHGB3, USP20, DSCAML1, SCRT2, HOXC8, RBFOX2, MAJIN, KCNJ6, IGFL3, LHX6, RNASE13, TRIM4, TSPYL2, VPS37D, EVX2, XKR7, APOC2, CLDN11, HPS3, MCC, OTOR, CALD1, VPS37B, TSC1, DDR1, CHPF, ATXN2L, TSKU, PELP1, RBMX, FAM216B, STX1B, DBF4B, XKR4, MNT, STRADA, PCDHB13, NECAP1, ATPAF1, PTGIS, DYRK1A, IGF2, CASQ1, NKAPL, PDE4A, TRANK1, MSI1, CMTR1, OPA3, ZBTB7B, SNX29, FNDC7, PCDHGA10, SPRN, PCDHB11, KSR2, DTX3, ARK2C, SLC16A11, KLK4, ABLIM3, PCDHGA2, METTL6, FAM50B, DELE1, SLC25A23, TMEM268, CAMTA2, PCDHGA4, GOLGA6L6, TRIOBP, PCDHGB1, UNC13A, NTN5, CACNA1I, KMT2D, DEUP1, CSNK1G1, NFIC, PRPF38B, ELOVL2, SPA17, CLIP3, PPP2R1A, CAMK1D, CBX5, VAMP2, PEX5, DSCAM, TSPAN14, CLDN2, GIT1, INKA2, PCDHGB7, TBX6, PAX5, NCDN, MPZ, GDI1, PALD1, POU2F2, INAVA, PHC2, GNB1L, ZNF629, RGS6, TFE3, RHPN1, FBRS, CALCOCO1, DAGLA, DLG4, CBFA2T2, IGSF10, NSD1, SMYD5, NEUROG2, HMGB3, SOX13, ZFP36L2, PRKCA, ZNF32, CFAP263, NAB2, PLEKHA7, PCDHGA1, IFFO2, DMWD, UBTF, NALF2, TSHZ2, PCDH19, MFN2, CDK16, GANAB, PCDHGA5, SYT7, KANK2, CBX6, PCDHGC4, HNRNPAB, HSD11B2, CRTC2, MAP1A, HEMK1, CNNM1, NTSR1, GCM1, MAP4K1, PCDHGB4, FXR2, WNT7B, N4BP3, ZNF429, PPP2R2D, GLP1R, MAP3K10, ZC3H11A, RPRD2, PCDHGA12, KCNH4, TNNI1, SLC8A2, HTRA2, BTBD9, ACRV1, SRGAP1, UPF2, THRA, G6PC2, NUTM2E, EPS8L2, CCDC17, TMEM63B, ZNF501, EIF4G1, PHYH, CNKSR1, PCDHGC3, FBXL8, RAB15, PPP1R9B, RIPOR1, IL2RB, POU3F2, NUTM2D, GABRP, TBC1D28, SHISA3, C1QTNF1, GRAMD1A, MGA, WNK2, C11orf42, SLFN11, PCDHGA9, PRRC1, BCL7A

Column: EC-18-0329-s003.xlsx-PWS_miRNA_validated_targets-Unnamed_92
Caption: Supporting Data 2
Genes (369): DDA1, NCDN, DDX31, SLFN13, RGS6, CNKSR1, CASQ1, ISL1, PRKACA, SEMA4G, CCDC33, SPA17, PCDHGB3, RNASE13, ARK2C, PCDHGA3, NOVA2, SNX29, MAP4K1, PCDHGC4, MAP3K9, TSHZ2, SPTAN1, CCDC88C, INPP5J, TMEM268, SYT7, NTN5, KSR2, POLR2F, CDK18, ABCF3, NDEL1, MPZ, SH2B1, PCDHGA5, PELP1, JAZF1, CSNK1G1, DERL1, MINK1, TMEM63B, HNRNPAB, GLP1R, NEBL, KLK4, RBFOX2, IL20RB, SPIB, TBX6, PCDHGC3, SLC6A17, HSD11B2, HOXC8, GIT1, KCNH4, MCC, OVOL2, PCDHGB1, CCDC3, ZNF429, VAMP2, SRGAP1, COL8A2, GDI1, TFE3, ONECUT3, SORBS3, NFIX, CBFA2T2, HNRNPL, CCDC17, NRXN2, PKNOX2, USP20, PEDS1, SIRT2, SLC10A2, TBC1D28, C5orf15, ELMO2, PHC2, MECP2, FBXL8, PTGIS, KCNMB1, METTL9, GRIK5, PCDH1, PPP2R2D, CHRD, MNT, DTX3, PDE4A, ESRP2, BCL7A, INKA2, TRIOBP, TSC1, POU3F2, SCRT2, NBPF6, IGF2BP1, DEF8, CRTAP, CAMK1D, AUP1, LZTS3, MED1, KCNC3, MNMIP1, TSPAN14, ZBTB4, KANK2, CAMTA2, SLC25A23, PHYH, PCDHGA7, SDHAF1, PRPF38B, PPM1E, ZC3H11A, SLFN11, ABLIM3, SCUBE1, HOXB5, RNF212, TSPOAP1, SHISA3, ZNF629, HMGB3, PAX5, ARL5B, FAM135B, CEBPG, HPS3, TRIM4, ZNF32, PCDHGB7, ZNF142, EZH1, ATG16L1, STRADA, RPRD2, MEF2D, PRKCA, TXK, C11orf42, KLK13, RNF167, SLC26A5, CALCOCO1, AGAP2, INAVA, CACNA2D2, NAB2, DCLK1, ENY2, MEX3A, VPS37D, CRYBB1, TESPA1, ZNF444, NALF2, PHLDA3, EPS15L1, PLPPR5, GRIN2B, ZNF823, ATPAF1, FXR2, CDK16, PLEKHA7, IGFL3, FBRS, PCDHGB6, GABRP, PCDH19, SNRPB, ZBTB7B, CREB1, LHX6, DAGLA, IGF2, NUDT15, NFIC, TTBK1, BMAL1, PPP1R12B, XKR7, CNNM1, ACTB, TRIO, RHPN1, PCDHGC5, WNK2, NR1H4, KLK10, UBTF, HOXB4, FAM216B, PRR22, GIMAP1, POU2F2, HTRA2, DESI2, PCDHGA11, DBF4B, GNG13, MGA, GLI2, MFN2, N4BP3, SLC16A11, G6PC2, MTHFSD, IL2RB, ACRV1, VPS37B, SOX13, PDE4D, ARHGAP4, MMP24, BHLHE41, TRANK1, DEUP1, PPP1R9B, MSI1, CBX5, SERTAD2, THRA, S100A7A, ANKRD52, NUTM2E, PAG1, ZBTB33, TATDN3, BCL2L1, PCDHB11, NEUROG2, PCDHGA12, RASAL2, GANAB, PCDHGA8, FNDC7, DSCAML1, TNFRSF8, ZNF501, STX1B, CLDN2, NECAP1, ZNF226, SMYD5, RBMX, CNN1, PPP2R1A, NFASC, PRRC1, CALD1, RIPOR1, GCM1, GRAMD1A, TSPYL2, ELOVL2, EIF4G1, PCDHGB4, OTOR, CENPT, CBX6, WNT7B, NKAIN4, EVX2, NSD1, PCDHGA4, DSCAM, SPRN, MAJIN, MAP3K10, CACNA1I, SLC8A2, GAS7, XKR4, SPRR1B, GPR3, CHPF, ATXN2L, FAM50B, SEMA6A, NTSR1, PCARE, LURAP1, CPSF7, PPT2, CNTNAP1, CASKIN2, OPA3, CCDC97, CMTR1, IGSF10, ZDHHC15, PHF3, ZFP36L2, NSUN3, PCDHGA2, NKAPL, WNK4, UPF2, DELE1, SPINDOC, APLN, APOC2, IFFO2, SLAMF8, KCNJ6, SENP6, TSKU, RAB15, BCL6, TNNI1, MYO18A, FOXP4, PCDHGA9, MAP1A, DMWD, PALD1, PCDHGA10, PCDHGA1, UNC13A, CLIP3, BTBD9, PCDHGA6, GATAD2B, DYRK1A, TSPAN11, ZSWIM4, USF2, KCNK12, C1QTNF1, LAPTM4B, MBD2, SYNDIG1L, KMT2D, DDR1, IRF5, PCDHB13, MTSS2, ABI2, IGF1, MRPS18B, NCAN, METTL6, DVL3, CPLX2, CFAP263, ARFGAP2, PCDHGB2, ITGA5, EPS8L2, PHF24, PEX5, NUTM2D, DLG4, HEMK1, RNASET2, CLDN11, GNB1L, LRRC28, CRTC2, ZNF593
